Gene lists read by software from the paper's tables and supplementary files (Rummagene). Names were converted to human gene symbols, whatever the organism studied; row order is not kept.

Genes (13): AJAP1, APLP2, APP, CLSTN3, GABBR1, GNAO1, ITM2B, ITM2C, KCTD12, KCTD16, KCTD8, PIANP, SYT11
Column: 41467_2019_9164_MOESM6_ESM.xlsx-Suppl_Figure_2a-Unnamed_3
Caption: Source Data

Paper: PMC6430795
